Source: Rummagene, which extracts columns of genes from supplementary tables. Genes are given as human symbols even where the study used another organism, and not in the table's order.

Genes (10): PTEN, FGFR1, BRIP1, NF1, MDM2, MYC, ZNF703, TP53, MAP3K1, NBN
Column: Table_1.xlsx-a_breast_before_A-Gene
Caption: supraclavicular lymph node biopsy assessed by the same NGS panel ( Figure 1 , **Supplementary Table 1**)  Click here for additional data file

Genes (8): RECQL4, MAP3K1, ZNF703, PTEN, NF1, TP53, MDM2, FGFR1
Column: Table_1.xlsx-b_supraclavicular_LN_before_D-Gene
Caption: supraclavicular lymph node biopsy assessed by the same NGS panel ( Figure 1 , **Supplementary Table 1**)  Click here for additional data file

Genes (11): H3C8, FGF3, PRKDC, TP53, GNAS, ADGRA2, PIK3CG, FGFR1, PTEN, MAP3K1, NF1
Column: Table_1.xlsx-c_PLA_before_F-Gene
Caption: supraclavicular lymph node biopsy assessed by the same NGS panel ( Figure 1 , **Supplementary Table 1**)  Click here for additional data file

Genes (36): CDK8, SPEN, MED12, SMARCB1, CALR, GNAS, ZNF217, CSF1R, FGFR1, RAD51B, MLH3, MDM2, FOXO1, PRDM1, NBN, EPHB1, DOT1L, FANCA, MYC, FGF3, NF1, ESR1, MAP3K1, GNA11, AURKA, PRKDC, TP53, PTEN, BRAF, CDK12, CASP8, ZNF703, VEGFB, IGF1, ERBB2, RECQL4
Column: Table_1.xlsx-d_liver_before_G-Gene
Caption: supraclavicular lymph node biopsy assessed by the same NGS panel ( Figure 1 , **Supplementary Table 1**)  Click here for additional data file

Genes (102): TCF7L2, ROS1, NF1, KAT6A, PNRC1, TRRAP, NEB, MED12, NKX2-1, STAG2, SMARCA4, HDAC4, PLCG2, ZFHX3, KMT2A, TAF1, KMT2D, EGFR, TET1, FLT1, IRS2, ARID1B, VHL, GALNT12, PAK1, PBRM1, GRIN2A, ATM, GREM1, FANCA, SLX4, ESR1, QKI, DOT1L, MEF2B, MDM2, KDM5C, KDR, PTEN, CALR, HSP90AA1, RAD51D, PTK2, CUL4B, ALK, PRKDC, ERBB2, MAP3K1, SPTA1, BRCA2, ADGRA2, FLT3, EPHA3, TP53, ARID5B, ATR, FGFR1, HRAS, PRDM1, STAT5B, SRSF2, RAD51, INPP4A, FOXO1, BCR, DNMT3B, NTRK3, RASA1, PMS1, ARID1A, APC, BLM, ATRX, MET, EPHB1, DAXX, H3C8, FGF3, BCOR, RAD51B, CDK12, BAP1, CDKN1C, MLH3, SPEN, FAT3, ASXL1, CHD1, CTCF, XPO1, INPP4B, ASXL2, JAK1, NSD1, TSC2, SMARCB1, PIM1, BRIP1, GNAS, CASP8, CDK8, NFKBIA
Column: Table_1.xlsx-e_PLA_before_G-Gene
Caption: supraclavicular lymph node biopsy assessed by the same NGS panel ( Figure 1 , **Supplementary Table 1**)  Click here for additional data file

Genes (44): RAD51D, ARID5B, NF1, SGK1, FGFR1, PIM1, ERBB2, NOTCH1, PALB2, RAD51B, DNMT3B, ATR, EPHB1, GREM1, PTEN, ALK, TAF1, INPP4A, ERCC4, MEF2B, TP53, CSF3R, SMARCA4, NSD2, FGF3, ZNF703, GNAS, MLH3, BRAF, ASXL2, TCF7L2, TSC2, KMT2A, H3C13, BRCA2, SPEN, ESR1, CDKN1C, ROS1, KDM5C, FANCA, MET, PRKDC, MAP3K1
Column: Table_1.xlsx-f_PLA_during_G-Gene
Caption: supraclavicular lymph node biopsy assessed by the same NGS panel ( Figure 1 , **Supplementary Table 1**)  Click here for additional data file

Genes (102): NKX2-1, TOP2A, ATM, CDK8, SMAD2, GREM1, BLM, RECQL4, ALK, NOTCH1, VHL, POLE, PTPN11, RAD52, CSMD3, FANCA, PARP1, RAB35, MAP3K1, RAD54L, NCOR1, DNMT3B, EGFR, ARID5B, PTEN, ROS1, FGF3, ZNF703, PMS1, NBN, FLT4, RAD51, CDKN1C, RAD51B, H3C13, PIM1, FGFR1, CDK12, MST1R, BRAF, PRKDC, MET, PDK1, QKI, SGK1, TSC2, RAD51D, KDM5C, ERBB2, ESR1, BRD4, TET2, INPP4A, MRE11, CSF3R, NFE2L2, NFKBIA, NF1, IGF1, SMARCA4, TP53, SETD2, DAXX, EP300, ARID1A, PLCG2, ASXL2, PBRM1, DOT1L, PALB2, MEF2B, KMT2A, TAF1, MED12, PMS2, SMARCB1, ERCC4, CASP8, BRIP1, EPHB1, PRDM1, BCORL1, JAK1, EPHA3, KMT2C, RASA1, AXIN1, FLT1, ABL2, BRCA2, MLH3, ARAF, AMER1, NSD2, IL7R, ARFRP1, SPEN, GNAS, TCF7L2, MDM2, TMEM127, ATR
Column: Table_1.xlsx-g_PLA_after_G-Gene
Caption: supraclavicular lymph node biopsy assessed by the same NGS panel ( Figure 1 , **Supplementary Table 1**)  Click here for additional data file

Paper: PMC7900143
